Paper: PMC3597522
Gene lists read by software from the paper's tables and supplementary files (Rummagene). Names were converted to human gene symbols, whatever the organism studied; row order is not kept.

Column: ppat.1003186.s002.xlsx-sense_vs_antisense-Symbol
Caption: (214 up-regulated, and 39 down-regulated, p value<0.01) in cells transfected with S and AS (**Tables S2**)  List of genes that are altered in their expression upon down regulation of ΔNp73α in LCL.(XLSX)  Click here for additional data file
Genes (425): ABCA9, ACHE, ACTN2, ADAM29, ADGRB2, ADGRG1, ADM2, ADRA2C, AFAP1, AK8, AKR1B15, ALDH1A3, ALDH8A1, ALOX12B, AMOTL2, ANKRD22, ANKRD53, ANKRD7, ANOS1, APLN, ARC, ARHGEF16, ARHGEF33, ARRDC3, ASTL, ATF3, ATG9B, ATP4A, ATP5MGL, BAAT, BAG3, BBC3, BSN, C1S, C2, C6orf58, CACNA1B, CACNA1G, CALR3, CAMK1G, CATSPERD, CCDC149, CCDC81, CCN2, CDK18, CDKN1C, CDKN2B, CELSR3, CEMIP, CFAP251, CFAP276, CFAP46, CFAP69, CFAP91, CHAC1, CHGA, CHGB, CHIA, CIART, CLBA1, CLEC11A, CLEC4A, CLTRN, CNMD, COL11A2, COL1A1, COL2A1, COL7A1, CRB2, CREBRF, CRIP2, CSF3, CTXN1, CXCL2, CXCL3, CYP1A1, CYP2E1, CYP4F2, CYP4F3, DAGLA, DDX3Y, DDX4, DHRS2, DHRS3, DHRS9, DISP3, DIXDC1, DLX2, DMBT1, DNAH12, DNAH3, DNAH7, DNALI1, DPEP2, DRC2, DRC3, DRC5, DRD2, DSCAML1, DUOX1, DUOX2, DUSP1, DUSP8, DYNLRB2, EDN2, EEF1A2, EFCAB10, EFHB, EFNA1, EFNB2, EGR4, EHF, EIF1AY, EMX1, EN2, ENPP1, EPB41L4B, EPHA10, EPHA2, EPHB2, EPPK1, ESPN, ETV7, FAT3, FBLN5, FBP2, FBXO27, FBXO39, FCRL6, FGF12, FGF14, FOS, FOSB, FOXA2, FOXG1, FOXI3, FOXJ1, GABBR2, GAD1, GADD45G, GAL3ST4, GARIN4, GASK1B, GCGR, GDF15, GDNF, GEM, GHRL, GNAI1, GNAT2, GNG4, GOLT1A, GPR176, GPR87, GPRASP1, GPSM1, GRAMD2A, GRHL3, GRIK2, GRIN1, GRIN2C, GRM2, GSTT1, H1-6, H2AC1, H2BC1, HAS3, HES2, HLF, HMCN1, HMOX1, HOXC13, HSPA1A, HSPA6, ICAM5, IL13, IL1RAPL2, IL22RA1, IL27, IL6, IL9R, INTU, IP6K3, IQCN, IRGM, ITIH2, JAZF1, JUN, KANK3, KCNA2, KCNN1, KCNQ2, KCTD16, KDM5D, KDM6B, KHDRBS2, KITLG, KLF15, KLF4, KLHDC7A, KLHDC8B, KLHL30, KLHL41, KLRF2, KPLCE, LAMA1, LCE1B, LCE1C, LCE1E, LDLRAD2, LDLRAD3, LEAP2, LGSN, LIF, LOXL4, LPA, LRRC14B, LRRC37A3, LRRC66, LRRIQ1, LSMEM1, LTC4S, MAFB, MAFF, MAK, MAPK15, MAST4, MCF2L2, MCHR1, MDM2, MMP8, MOCOS, MPP7, MROH6, MSR1, MUC17, MYO1A, MYPN, MYT1, NCAN, NDRG1, NECTIN4, NEFM, NEK10, NEU4, NEURL3, NGFR, NKD2, NLGN2, NLGN4Y, NOS1, NOXRED1, NPW, NR1D1, NR1D2, NR3C2, NR4A2, NRARP, NRG3, OAZ3, ODAD3, OR14I1, OR2C1, OR2D2, OR2T10, OSCP1, OTOA, OTP, OVGP1, PADI3, PADI4, PCDH12, PCDH8, PCLO, PCSK9, PDE4C, PDGFRA, PDYN, PGF, PGLYRP2, PHLDA2, PHYHIP, PKNOX2, PKP2, PLA2G4C, PLA2G4D, PLA2G4E, PLEKHG1, PLIN4, PLK2, PLXDC1, PLXNA4, PLXNB3, PODXL, PPIL6, PPL, PPM1E, PPP1R15A, PPP1R3C, PPP2R3A, PPP4R4, PSD, PTCHD4, PTPN3, RANBP3L, RAP1GAP, RAPH1, RASD1, RBP1, REM2, RIMS4, RIN1, RIN2, RNF152, RPS4Y1, RRAD, RSPH1, RTKN2, RTL5, SAA2, SALL3, SATB1, SCARA3, SCML4, SCN4B, SCNN1B, SCNN1G, SEC61A2, SEMA3B, SERPINA6, SERPINE1, SFRP4, SH3PXD2B, SHANK3, SHC4, SHE, SIGLEC14, SIGLEC5, SKIDA1, SLC24A2, SLC26A7, SLC30A3, SLC32A1, SLC45A3, SLC52A1, SLC5A5, SLC6A3, SLC6A9, SMOC1, SNAI1, SORCS2, SORCS3, SOWAHB, SP6, SPATA18, SPATA4, SPATC1, SPMIP9, SPRN, SPTB, SPTSSB, SRL, SRPX, SSUH2, ST6GALNAC3, STC1, STK32B, STMN4, STON1-GTF2A1L, STOX2, SYT5, TAC1, TAS2R30, TCP11, TDRD1, THBS1, THSD4, TJP1, TLR5, TMC4, TMEM132B, TMEM151B, TMEM52, TNFAIP6, TNFRSF10C, TNFRSF10D, TPPP, TPPP3, TREM1, TRIM29, TRIM36, TRIM51, TRIM55, TRNP1, TRPV3, TSGA10, TTC21A, TTLL6, TUFT1, UBASH3A, UBE2S, ULBP1, UNC13A, USHBP1, USP2, USP9Y, UTS2B, UTY, VGF, VPREB1, VWA7, VWCE, WHRN, WWC2, YPEL4, ZBTB10, ZEB2, ZFHX2, ZFP69B, ZFY, ZNF280A, ZNF396, ZNF502, ZNF763, ZNF844
